Paper: PMC7203485
Gene lists read by software from the paper's tables and supplementary files (Rummagene). Names were converted to human gene symbols, whatever the organism studied; row order is not kept.

Column: fgene-11-00415.nxml--Gene
Caption: of the disease-associated founder variations determined from the Indian population has been indicated in **Table 2**  A list of some of the disease-associated founder variations prevalent in IndiaPROP1GHRHRCTSCF9TYRWISP3HEXATTC37VWFWRN
Genes (10): WRN F9 SKIC3 HEXA TYR PROP1 CTSC CCN6 GHRHR VWF
